Gene lists read by software from the paper's tables and supplementary files (Rummagene). Names were converted to human gene symbols, whatever the organism studied; row order is not kept.

Genes (13): CCNF, FBH1, FBXL3, FBXO10, FBXO11, FBXO31, FBXO4, FBXO5, FBXO9, FBXW7, FBXW8, KDM2B, SKP2
Column: bsr-39-bsr20180949.nxml--F-box_family
Caption: values of F-box members in different pathological grade BCs. We could see from the **Table 3**  Correlation of F-box with different pathological grade status of BC patientsFBXW7FBXO4FBXW8FBXL3FBXO1FBXO10FBXO11FBXO18FBXO31SKP2FBXO5FBXO9β-TrCP1β-TrCP2FBXL10

Paper: PMC6328874
